Gene lists read by software from the paper's tables and supplementary files (Rummagene). Names were converted to human gene symbols, whatever the organism studied; row order is not kept.

Genes (17): PSD SFRP4 LMTK2 FST CD209 TUBA4A KLHL1 ANG ZNF365 LYZ PLA2G2A CA11 WNT8A SLAMF7 SSTR4 PCDHGC5 F2RL2
Column: mjiri-39-49.nxml-Table_2-Gene

Genes (20): NCOA7 F2RL2 SFRP4 TAC4 DNM1 PCDHGC5 CD209 SLAMF7 PMEL NODAL GRAPL KIRREL3 SNCA DNAJC6 RASAL1 SPINK8 LYZ CHD5 CES4A ANG
Column: mjiri-39-49.nxml-Table_3-Gene

Paper: PMC12309318
